Paper: PMC2706257
Source: Rummagene, which extracts columns of genes from supplementary tables. Genes are given as human symbols even where the study used another organism, and not in the table's order.

Column: 1471-2407-9-188.nxml--Gene
Caption: human MMPs, which are identified till now, was analyzed in four cell lines: MCF-7, MDA-MB-4**6**  Relative expression of MMP mRNA in different breast cancer cell linesMMP-1MMP-2MMP-3MMP-7MMP-8MMP-9MMP-10MMP-11MMP-12MMP-13MMP-14MMP-15MMP-16MMP-17MMP-19MMP-20MMP-21MMP-23MMP-24MMP-25MMP-26MMP-27MMP-28
Genes (14): MMP12, MMP28, MMP9, MMP15, MMP8, MMP10, MMP7, MMP14, MMP23B, MMP13, MMP27, MMP24, MMP2, MMP3

Column: 1471-2407-9-188.nxml--Unnamed_0
Genes (18): MMP15, MMP26, MMP12, MMP14, MMP28, MMP27, MMP3, MMP13, MMP23B, MMP2, MMP10, MMP8, MMP20, MMP24, MMP16, MMP17, MMP7, MMP9
